Paper: PMC5384742
Gene lists read by software from the paper's tables and supplementary files (Rummagene). Names were converted to human gene symbols, whatever the organism studied; row order is not kept.

Column: dddt-11-995.nxml--Group
Caption: C. barometz leaf ethanol extract significantly diminished the UA compared to the ulcerated group (**Table 9**)  Effect of the C. barometz leaves extracts on the mucus weight, pH of gastric content, ulcer area, % inhibition of ulcer area in stomachG1G2G3G4G5G6G7
Genes (6): C6orf47, BAG6, PRB3, MSH5, GPANK1, CLIC1
